Paper: PMC10315726
Source: Rummagene, which extracts columns of genes from supplementary tables. Genes are given as human symbols even where the study used another organism, and not in the table's order.

Column: FEB4-13-1320.nxml--Factor
Caption: A gene set differentially regulated in the **2**  Relative fold change obtained in microarray analysis of the 15 selected genes associated with GABA and glutamate in 100 μmol·L−1 of 2‐PG‐exposed normal human fetal‐derived astrocytes compared with those in the control. The control included ethanol used to dissolve 2‐PG. n = 1, as a representative sampleSLC1A3SLC1A1SLC32A1SLC1A6GAD2GAD1SLC6A1SLC6A11ABATSLC6A12SLC1A4SLC1A2GLULSLC1A7SLC6A13
Genes (15): SLC6A1 SLC1A7 SLC6A11 GLUL GAD1 SLC1A4 SLC1A2 SLC1A3 SLC32A1 SLC1A6 ABAT SLC6A12 SLC1A1 SLC6A13 GAD2

Column: FEB4-13-1320-s002.docx-0-Factor
Caption: We performed transcriptome analysis in NHA cells exposed to 2‐PG (Table **S1**)  Table S1. The results of microarray for genes that altered more than 1.5‐fold change and housekeeping genes of 2‐PG‐exposed normal human fetal‐derived astrocytes compared with those in the control  Click here for additional data file
Genes (44): SHISA2 H1-5 SPP1 NOG AP1S1 MMP1 CSNK1G1 CEP128 NDC80 NT5E VEPH1 USP17L30 FBXO5 CDC6 EXO1 DNER SKA1 MARCHF4 CDCA2 H2AC11 USP17L15 USP17L13 KIF20A MLPH FAM111B TEK KIF14 CDCP1 HAS2 USP17L23 USP17L20 H2BC14 ATF3 KIF4A PBK TXNIP EZH2 USP17L28 IL6 USP17L24 RRM2 TOP2A IRAK2 USP17L5

Column: FEB4-13-1320-s002.docx-0-Factor_1
Genes (38): CLDN11 USP17L27 FRMD6 DLGAP5 DDIT3 ABCA1 USP17L17 PLK1 PLAT SHCBP1 HSP90B1 SACK1D CENPF USP17L30 KIAA1549L USP17L11 GRIN2A PDE10A GPNMB ITPR3 USP17L20 HYLS1 CRY2 ITGA2 FOXM1 TPX2 CDC34 H3C8 KIF15 PARM1 HMOX1 PPP6R1 FABP3 GBP3 NCAPG TGFBR3 SLC14A1 PTX3

Column: FEB4-13-1320-s002.docx-0-Factor_2
Genes (49): OCLN MCTP1 PREX1 HMGA1 UBASH3B OR5K2 HHIP CEP55 PPAN TTC5 ANPEP L3MBTL4 USP17L24 POGZ TAF1A DRC2 MICU3 DEPDC1 H2AC4 TOX2 PAK3 KIRREL3 GJC1 BRCA2 SHC3 ANLN FLI1 PLAUR PLK4 MTFR1 DKK1 C14orf39 HJURP CLEC2B ATAD5 CXCL8 FANCI HMMR CCNB2 AOX1 SERPINB7 MICAL2 PLAU RCL1 TRIM55 NPNT ADGRL4 SKP2 IL1B

Column: FEB4-13-1320-s002.docx-0-Factor_3
Genes (52): ZNF512 EDRF1 NCAPH SGO1 OR11H1 ZKSCAN7 GRAMD2B CCND1 FKBPL MAFK NRIP3 MKI67 LCP1 CDC20 MYBL2 HMG20A AGTR1 ASPM NELL2 TRAT1 DGKI TMEM174 SLC9A7 SDR42E1 TSLP CD274 SMC6 MARCHF3 CLGN FOSL1 PRC1 SPRED3 TTC32 TOR4A RAD21L1 TMEM200A AK5 FAM43A USP17L21 KCNJ2 GREM1 DUSP6 SEMA7A H2AX TRHDE TTK H3C2 ODAPH AXL GET1 AKR1B15 BUB1B

Column: FEB4-13-1320-s002.docx-1-Factor
Genes (49): SEC11C XRCC2 TMC1 TNFSF4 ICA1 EMC8 RTTN CDH4 OCIAD2 SKA3 CDS1 BTBD8 MICB CLCF1 CFAP91 N4BP2 MFSD6 SORBS3 FABP5 PTGS2 TMEM156 ANXA10 CPED1 PLA2G4A GREM1 DNMBP DOCK10 TBXAS1 FGF16 MAP3K6 TROAP ZCCHC2 HOXC13 TAS2R19 ARHGAP11A NET1 ZNF546 CEL F2RL1 E2F8 SMAGP IFNL3 CHST11 OR4F17 H4C14 NTN4 INA TPBG CDCA8

Column: FEB4-13-1320-s002.docx-1-Factor_1
Genes (51): AVIL ARHGAP22 CRACD INCENP EMP1 CIP2A EVI5 NRP1 ZNF823 CD19 CFAP54 SERTAD3 DTL SLC11A2 CPT1A CSMD2 ATG16L1 STX3 TP53TG3B CENPA ZKSCAN7 GEM MTCL2 CYB561 ERO1B CNTN1 PSMC6 B4GALT6 CCNA2 FAM193B NPHP1 OPRL1 C12orf60 USP17L22 IL1A TUB SRXN1 SPC25 GREM1 MT1M H3C12 GALNT6 NIPAL3 ANGPTL6 MLLT3 CDKN3 CELF2 OR56A4 MAP2 DNAJC25 CKAP2L

Column: FEB4-13-1320-s002.docx-1-Factor_2
Genes (48): ECT2 DESI1 MEX3B H3C6 CFAP210 TACC3 SELENOK MYB FXYD5 MRPL55 RIN2 NRG4 RIPOR2 CSAG3 PDGFA SRC FBRS PPP1R15A ADAM28 MT1E ANTKMT GAL AHCY LIMD1 ZNF501 SEPTIN4 FSD1L PRR35 ZIC3 NUDC CDCA5 OSGIN1 TYW5 TXLNG OR5J2 RFX4 SGK3 PRR11 KIF15 AIRIM DNAJA4 ZDHHC19 SPX KIF2C IL13RA2 MMP9 C3orf62 ZBTB21

Column: FEB4-13-1320-s002.docx-1-Factor_3
Genes (51): NUP205 ITPKC ITPRIPL2 KCNIP3 GSG1 H2AC14 DNAH5 PIERCE1 SGMS2 OTOR LRRC8C LMNB1 RAB29 GEMIN4 CKS2 MPP4 SPHK1 CD82 TYK2 PKD1L2 FGF5 MGAT5 CSN1S1 SIPA1 H3C13 VPREB3 DUSP1 STAMBPL1 PGAM4 HKDC1 UNKL PNP TSPY8 CORO7-PAM16 PGAP6 ARL4C ARPC5L WNT5B BAHD1 WDR1 MLXIP NEBL SLFN11 LPXN THAP6 CRKL CEP97 AURKB ZNF786 RRS1 ERICH1

Column: FEB4-13-1320-s002.docx-2-Factor
Genes (49): PTGES2 INSYN2B ZNF385D MAGEA2B NRP1 SLC25A37 MTM1 NUSAP1 SETD3 OR2T33 ZFP36 OSGEPL1 H1-7 PDCD1LG2 SLC19A1 DENND11 SYN3 BUD31 ANLN MT1X C18orf54 TNFAIP3 PDK4 ATP10D FASN ACP3 AURKA ANKRD27 OLR1 LIF TCAP HRH1 ATG16L1 HNRNPH1 STX1B VEGFC MANSC1 ELK3 SPANXB1 PARPBP CYLC2 DHX33 NUF2 LAMP3 ARMC6 STAB2 E2F7 IER2 MFAP5

Column: FEB4-13-1320-s002.docx-2-Factor_1
Genes (40): ZNF324 PRXL2B NT5C MT1A NLRC5 SEPTIN1 CENPK SFR1 ETHE1 ORC1 DIRAS3 ABCD1 RRM2 NIPAL1 CCL8 CAMKMT RGMB TMEM154 MRGPRD IKBKB KANK1 KCNT1 ABCA8 ZNF618 PKP4 NIBAN2 TBC1D3K RAI1 TP53TG3B RAB27B KNTC1 OAF LOC102724197 NAT1 GLCCI1 PRKAR1B ABLIM3 OR5D14 PLEKHG4 TIMELESS

Column: FEB4-13-1320-s002.docx-2-Factor_2
Genes (41): RAD9A IKZF3 SCG5 GTPBP3 OR10K2 CCHCR1 HPCAL1 TRIM9 ABCA13 SLCO4C1 LYVE1 MC4R ITGB6 ARSG MROH1 ATG16L1 SSPN DYRK3 ZNF774 PLIN2 GALNT14 ATAD2 SUMF1 SERPINA9 MT1G HLTF NEIL3 SPIB GNB1L XRCC4 GPR137B SRGAP1 TRIB1 TMEM247 FAM227A MOGAT1 ARHGEF3 ALDH1A3 PSTPIP2 GALNT17 NLRP10

Column: FEB4-13-1320-s002.docx-2-Factor_3
Genes (51): DUSP10 PAQR5 FGF9 SAMD11 PWP2 EEIG2 HYOU1 RAB28 FCER1A SERPINB2 ZNF792 TMEM178B PSG3 GON7 ACBD6 AIF1 ZNF274 UBE2T DOCK9 CRACDL PDE9A ZNF506 FAM117A ZNF354B BTBD18 MAP3K14 ANKRD44 ATG16L1 CKAP2 ZCCHC4 C19orf12 USP17L10 WRAP73 WNK4 RPL7A SALL1 UACA C11orf68 SMOX SPDYE5 NALF2 EPAS1 RBM45 C17orf58 DPF3 GPR65 TBC1D3 TMEM171 PID1 MYC KSR2

Column: FEB4-13-1320-s002.docx-3-Factor
Genes (52): PRIM1 C1orf105 SLC12A7 SLC1A3 HHAT IL31RA SULF2 SOD2 GPAT3 TRAPPC4 JUN PEAR1 IRF2 RPL12 ZBED1 KIF20B PTPRN NKX3-1 OVOL2 DCAF4 PHLDA2 MST1 RDH10 GLMN PCDH11X BCR F10 MELK ANK2 GRB10 TNFRSF21 OSBPL3 TRIM47 CLEC2A ANKRD52 SLC1A1 NHSL2 EIF1AD TXNRD1 BBX DUSP16 PITPNC1 SH3BP5L ADAMTSL1 SYNE2 SSH2 TIPARP GNG10 TIGD5 IL18 MAP3K10 FANCD2

Column: FEB4-13-1320-s002.docx-3-Factor_1
Genes (49): KCNH6 CCDC85A ETFDH RNFT2 ABCD3 MORN3 PTGFR TEX10 FAP SLC20A1 ASB1 SF3B5 USB1 RCVRN IL7R STIL RNF128 SRGN LACC1 BIRC6 EDC4 STEAP2 EDEM1 ATP13A3 DLAT DSCC1 DDC NAV3 LY96 H4C15 TAAR1 SEMA3A PIK3AP1 STS CHIC1 TGM2 WNT7B GREM2 LSAMP PPL CBR3 BRINP2 DUSP5 TPPP ZNF35 FABP2 FCGBP CCSAP GRB14

Column: FEB4-13-1320-s002.docx-3-Factor_2
Genes (51): RFC3 KCNA4 ZBTB38 HNRNPF TK1 TOMM40 DUS3L INO80 GSDMD SLC2A6 UGCG AKR1B1 MYRF EPN3 BLNK OR10S1 NEIL1 TADA1 VSTM1 GALNTL6 KCNN4 CRHBP TCEAL8 GRK2 C9orf72 ZNF514 TBC1D2B ZNF486 HECW1 GABRA5 SIM2 DNMT3B SUFU FGL2 STC1 NTNG1 LMBR1 VWCE TRIM43 SLC26A4 F2RL2 BIN1 ADAMTS2 ZKSCAN4 NMS DTX4 PNKP POLR2J2 CLEC12A FAR2 OR8H3

Column: FEB4-13-1320-s002.docx-3-Factor_3
Genes (45): CD80 ZNF574 MT2A CFC1 E2F3 GPR55 SLC47A2 RPIA SIPA1L3 ADGRF5 TNFAIP2 NPM2 CEP85L STYXL1 H2AC8 PRR12 PLD1 MAN1C1 PPARG C1orf35 CDX2 TMEM125 RAC3 RESF1 TRH RRP12 SLC22A16 HIF3A ZNF615 H2BC15 ARHGAP29 TTC7B ZFPM2 TENT4A CEP83 CDT1 GCNA SCARB1 ENPP1 KLHL9 WDR4 PHF7 ADM SEPTIN10 HSPA1A

Column: FEB4-13-1320-s002.docx-4-Factor
Genes (52): AQP3 CDC42EP4 PRPF19 SLC6A15 OR5D16 CALB2 SPG7 GJD2 POC1A ACADSB OR5A2 COL10A1 GAS2L3 POGZ MEA1 LGALS4 CYP24A1 PRSS56 MBP ZNF835 FOSB USP1 MC5R NOC4L PDS5B MFSD2A ADH4 LARGE2 S1PR1 ARHGEF11 OR2L13 BRD1 FLNA CENPH GBP3 C8orf33 HGS DEFB106A RASAL3 GDF15 CFAP46 OR52E4 KCND2 POTEI NCR3LG1 TM4SF19 CCNB1 MOK ZBTB3 TP53INP2 CERS3 AMIGO3

Column: FEB4-13-1320-s002.docx-4-Factor_1
Genes (51): SLC2A8 FOXP3 PACC1 MSL2 GPATCH2 CYP2F1 KIF21A MUC7 ALG1L2 SLC38A8 GOLGA4 NOL6 MAP2K3 TRIP13 CCDC13 LRRC20 SPDYE1 NCAM1 SLC25A22 PNMA3 FZD2 ZNF652 PARP12 TP53TG3C KIF11 RETREG2 OR5K4 AADACL3 WDHD1 MRPL44 SPTLC2 FZD9 CHRM3 PDE10A TMEM161A ZNF780A KIF22 VEZT MAFF RAD51B ROPN1L KLHDC4 H4C13 VPS9D1 CDK5RAP2 F5 TRIM49 ZBED8 APOB TAOK2 CACNA1A

Column: FEB4-13-1320-s002.docx-4-Factor_2
Genes (49): SMURF2 CARHSP1 MMP13 PRR4 PPP1R11 WDR81 MMP16 MYBL1 ZNF646 WDR86 NCF2 VPS8 ATG4B DAXX SNX10 CPNE2 CD8B TRIM38 DUSP26 RUMY2 JAK2 ZBTB11 WIPF3 TLR1 NMUR2 KRABD5 CCDC191 MKKS CNMD RRBP1 TAF1 HACD4 ARFGEF3 RPAP2 RFESD PMAIP1 OR52N1 TGIF1 ARHGAP26 RBMXL3 MID1IP1 TOX2 RGS3 FGF1 ZNF669 GLRX STK32C PTPRE P3H3

Column: FEB4-13-1320-s002.docx-4-Factor_3
Genes (48): TMEM39B ANKRD30A KCNG1 CD9 SERPINE2 ATP1A1 ZNF672 NPIPB6 ZNF749 CYP20A1 APBA1 H2AC21 SOFU1 FOXI2 SPDYA ZNF345 CHORDC1 PKHD1L1 ONECUT3 HASPIN ENO4 TMIE PPP6R1 PHLDA1 GPR3 ZNF358 MUC22 SPRED2 KLF4 PATE3 NOP14 BEAN1 AGO2 ABHD3 ZNF71 MLXIP TEX101 WASHC4 SYK CIB1 HOXB2 MACIR ARHGEF10 ZNF197 TRAIP CRTAC1 MGST1 RPS6KA1

Column: FEB4-13-1320-s002.docx-5-Factor
Genes (40): CLK4 CCL16 MYO10 C2orf80 NOPCHAP1 TRMT13 ACOT8 PRKCH VDR NDUFB7 RACGAP1 WDCP AHDC1 TMEM53 FGD2 ZNF446 OR4C12 DOK7 CRAMP1 QPCTL SS18L2 DMGDH FADS2 ITPA APH1B SELENOS IRF1 KITLG FLOT2 HNF4G CNRIP1 CFAP43 ZPR1 SH3RF1 GJD4 KLHL29 EXOSC6 NEK2 MGAT4C AMPD2

Column: FEB4-13-1320-s002.docx-5-Factor_1
Genes (49): IRX5 CIAO3 ZNF229 ZNF502 PRR16 PARP15 PAEP RXFP3 ZNF8 GNAT2 C12orf42 ABCC4 C9orf152 OR2C1 MIEF1 MAB21L3 PCDH9 SOCS6 ART3 OR2K2 DEFB116 UBE2S TAAR8 PCDHB6 DOC2A SHROOM2 NR1D1 TBX3 DNAH5 KRT6C GRM7 AQP11 CPAP LRRC49 BDNF YARS1 CCNJ IPPK FAM216A LRRD1 ADCY8 HSD17B12 TNPO2 CCDC34 ETV4 SP100 OR2D2 HNRNPCL4 DNAJC9

Column: FEB4-13-1320-s002.docx-5-Factor_2
Genes (47): TMEM192 TBC1D9 ANK3 MUC13 SPRYD4 MAL2 GLYATL1 POLR3K GID4 ADAMTS5 PPIF HIPK1 ADPRH GOLGA3 PNPLA3 TRPV2 RBCK1 HLA-DOA TMEM158 KRABD1 WNT5A MERTK LAMA3 IL36R BCL2L11 ZDHHC3 OSMR STXBP6 CPAMD8 TMEM170A CRELD2 CHST11 RPP21 ARSH RAD52 RPS6KA4 SOHLH2 PROCR CALHM6 PPIE NFKBID HEATR5A SH2B3 HOXA7 KCNJ8 SOX21 ATP13A3

Column: FEB4-13-1320-s002.docx-5-Factor_3
Genes (47): TIAL1 GABRA6 LSM11 TNXB C3orf18 HAS3 OR6Q1 TAP2 MRPL48 AKAP8 DNAAF5 TMEM26 CD96 TAT GDNF CHTOP ACBD7 BRPF1 NOL4 EFNA2 FABP5 FBXL14 S100A5 CACNA1D TRPC7 RAB8B LAMC3 GFPT2 AMIGO2 TMBIM6 ABI3BP VIM UVSSA VPS54 SELENOI SLC25A1 PTHLH NDUFV3 UTP3 ZBTB43 F13B ZBTB7A ATR CC2D1A LAS1L PCSK7 ANO2

Column: FEB4-13-1320-s002.docx-6-Factor
Genes (49): HABP4 CLDN1 TYR NINL KLF10 DENND4B PLEKHG4B UNC119B LPAR5 ARHGAP17 PATZ1 SYNDIG1 NCKAP5 PGS1 ZFP30 EBLN2 RGS6 CKS1B SSNA1 ACVR1C ANO6 UHRF2 SIGLEC11 SPATS2 DRC12 BCL2L14 OR5F1 ALDH1A2 PGR DNAJC14 GANC ABCC9 CENPL DRAXIN ADPRS SALL2 RPP14 SMYD3 HSPH1 LY6G6D RILP LEKR1 XPO5 TIMM8A CDC25C IRX3 SPATA16 ZC3H12C C5

Column: FEB4-13-1320-s002.docx-6-Factor_1
Genes (43): TMCO5A TBC1D3C ZNF197 NETO2 THSD7A HSFX1 KIF23 HTR1D TYMS RASA3 HELQ LPCAT1 FOXO4 TMA16 POTEB SMIM29 DAZ3 PDIA4 SLC16A12 SFMBT2 GMPPB PRRT2 SAG LRRC23 ATP13A2 RPTOR ONECUT1 SORL1 ABHD3 DIAPH1 MAGEE1 NAALADL1 ZFPM2 HHEX NPIPB8 DGLUCY SDR42E2 RAC2 DNM1L ADAMTS10 SKI MIMS1 GIPC1

Column: FEB4-13-1320-s002.docx-6-Factor_2
Genes (48): DENND2D NCEH1 SGSH CFAP20DC EPS15L1 FBXW4 CA12 PDIK1L GSTO1 MGLL RHBDL3 SLC25A51 NMNAT2 PPP1R18 SLC10A5 GRK6 OAZ1 SH3BP5 BCL2L1 DSP TUBGCP3 ZNF705B CLIC2 ZNF730 JMJD1C TULP2 POLE2 RAD23B ADAMTS14 LIPA RHEBL1 HTATIP2 TFPI HGSNAT OR4Q2 MPHOSPH6 IL33R CGAS NCAPG2 CHRDL1 HAP1 KIFC1 MECOM CXADR RARA MOSMO SH2B3 SMURF1

Column: FEB4-13-1320-s002.docx-6-Factor_3
Genes (50): BMPER PUDP NMRAL1 EAF2 DMC1 GRM6 SH2B1 ZMIZ2 GYPA EIF4G1 ZNF26 DOHH ZNF239 LRRC3C MTFR1 IQCF3 RHOBTB2 AMPD3 AGGF1 B4GALNT4 KLHL41 STK35 ZKSCAN7 ACSL6 CYSLTR2 SRPRB CD40 BUB1 AK7 ZW10 CCDC136 FLYWCH1 C18orf63 INPP5K CELF2 ANGPTL4 TRIM17 MSANTD3 TMCO4 OR5D13 TIPARP TMIGD1 ZNF891 REM1 FOXN4 TRAPPC4 WNT10A L3MBTL1 RAMP3 OR2T5

Column: FEB4-13-1320-s002.docx-7-Factor
Genes (49): FXN AKAP17A NSMAF ECPAS ARHGEF2 PHF19 RFESD TSSC4 CLDN2 IZUMO1 TRMT2A OR8H2 OR8B2 KMT2D TTL TAS2R60 TMEM97 PTPRR KIAA0513 KCNQ5 ERO1A NETO1 FEN1 TTC36 FAM151B ELMOD3 DUSP7 ZNF785 KCNA2 USP29 TRAPPC4 SRRM3 ADCYAP1 THG1L MICOS13 KRTAP2-3 EDNRB ATP8A1 MRPL13 RALGPS2 RNF111 CASQ2 SH2D1A ECHDC1 PSD4 HES4 LAMC2 EML1 MRPS30

Column: FEB4-13-1320-s002.docx-7-Factor_1
Genes (48): GPSM1 CEP76 NUP153 MXD1 SEC16B FAM50A NUP58 BZW2 LTO1 CCNE2 H2BW2 PLCB1 GNA15 HMBS OR2J2 TXN RADIL FOXN2 CFAP184 CASP1 FLOT1 ABHD6 DENND4A THAP8 RRAD NEUROD6 UQCC3 KDM5A EPO CALML3 CCDC172 PEBP4 RAB11FIP3 THSD4 PSKH1 ISLR2 MEPE ZNF517 PNPLA8 TRMT10B USP51 MALL KIRREL2 MCF2 GTF2H3 TMEM234 CPLANE1 DLX1

Column: FEB4-13-1320-s002.docx-7-Factor_2
Genes (47): OMG KLRC2 KLHL3 GATA2 FOXC2 PDCD7 OR51A2 MXD1 RHOH ZNF681 GNMT TMOD1 NSUN6 NEDD4 RFC5 DNM2 CLUH AKR7A3 VGLL1 LPIN1 DNAJB9 PSMC3IP MCM6 LILRB5 KATNA1 B3GAT1 THSD4 PARD3B SMIM10L2A RSRP1 MAD2L1 FGD6 POU4F1 LSM8 ALDOB HBE1 MGAM SEC24A ECM1 NAA10 OLFML2B LACTB2 SLC30A5 YDJC CDKN2AIP TMEM72 ATIC

Column: FEB4-13-1320-s002.docx-7-Factor_3
Genes (51): WDR83 CALML6 NELL1 TUBB4B WDR18 BNC1 GATAD2A SLC2A6 SLC36A4 HMBS MSANTD2 TLL1 POLR2J3 SCARA3 CERKL SSC4D DPP10 PGM2L1 CLEC1B SNRPC DIO3 MEDAG CD83 GINS3 ABRACL UBE3A HNF1B SWSAP1 CARD19 RUFY1 JMJD6 ATP2B1 GMNC BTG2 TBC1D24 ZSCAN20 SH3BGRL2 VPS4A BTBD17 SPN OR2T27 CHST3 MAP4K1 LRP8 PPRC1 OR52I1 ZNF526 DYNC1H1 HOMER3 ORC6 CTPS1

Column: FEB4-13-1320-s002.docx-8-Factor
Genes (51): TENT5D RENBP ETV3 CREBZF TIPRL INSR MLX FAM174B EMB LSM4 LYSMD3 EBF1 C1orf52 ASCL2 CGREF1 KERA SYT4 KRTAP9-4 KIF16B PARS2 NBN SMC6 MS4A4E STXBP5 NR4A2 EIF2S2 KAT5 CAT NOS1 BDH1 NAPSA SPEG ACYP1 MXD4 TBC1D3D POLR1G IAPP OR5M10 TM2D2 MTMR14 SPG7 CLIC6 NUP37 SHOX UBR3 ESPNL LRATD1 DCT KIN PLEKHA2 FICD

Column: FEB4-13-1320-s002.docx-8-Factor_1
Genes (46): MAMSTR CCDC59 RBP5 MAK TTC23 CHCHD1 TBCD ZNF721 PLAG1 POTEC CAD SIMC1 VPS35 TIMM17A RUMY4 NUP98 ATG16L1 ZNF638 H1-6 PDPR LIPT1 TACSTD2 MRTO4 APBB2 DRP2 TAB1 AKR1C2 TBC1D16 ESCO1 C18orf21 DRC4 ALS2CL PRRG3 TRAPPC4 NPR1 KNSTRN LTN1 LIN9 SDR16C5 FGD4 ANKRD37 GPR160 CCR7 ZNF506 ZNF875 ACADVL

Column: FEB4-13-1320-s002.docx-8-Factor_2
Genes (44): UBN1 POLR3G ZC3HAV1 RGS17 NTAN1 ZNF213 SNIP1 BTC ZNF707 KCTD8 SKOR1 FAM178B OPCML RAG1 USP37 MRPS12 MICOS10-NBL1 ZC3H8 SLURP1 GOLGA6B CTSC COL27A1 SLC2A6 SPINT3 CEP20 KIF18B CCM2 IMP4 SOX8 ABCD3 MYO5A CRTAM HSPA6 KNCN MCTP2 CDH19 BCL2L15 LINS1 OTUB1 CA6 ITPRID2 NPC1 NAP1L2 RHBDF2

Column: FEB4-13-1320-s002.docx-8-Factor_3
Genes (41): ZFAND2A ULBP2 FABP7 FFAR3 HCAR1 TAF12 NOTUM CLN8 NUAK2 AKR1B10 USP38 MBLAC2 TMEM219 ABR S100B MED29 GFAP ACTB MAP3K3 SLC10A2 ST3GAL6 CLDN12 CEP43 ENOX1 GAPDH CDHR5 OGDHL CDH10 NUP155 MUC2 TSPAN7 HERC3 ADRB2 CRYBB1 H3C11 ZNF573 APBB1IP FABP4 SOX9 TOB2 GCLM
